Paper: PMC5006664
Source: Rummagene, which extracts columns of genes from supplementary tables. Genes are given as human symbols even where the study used another organism, and not in the table's order.

Column: mmc5.docx-0-Acronym
Caption: categories (see Supplementary Table 1, Supplementary Table 2, Supplementary Table 3, Supplementary Table 4, **Supplementary Table 5**)  Supplementary Table 5Cytokines, chemokines and insulin-like growth factors
Genes (33): MSLN, IGF1, GOLM1, IRF1, IL13, CCL11, IL6, IL4, MIF, CXCL9, HGF, CXCL1, TGFA, IL2, IL1RN, GDF15, CCL2, CCL5, IL18, IL10, CXCL10, IL3, BDNF, KITLG, IL27, CXCL13, IGFBP1, IGFBP3, KLK2, CXCR4, CCL18, TNFAIP6, NGF

Column: mmc10.docx-0-Acronym
Caption: Table 5, Supplementary Table 6, Supplementary Table 7, Supplementary Table 8, Supplementary Table 9, **Supplementary Table 10**  Supplementary Table 10Novel proteins
Genes (83): TBC1D8, SSBP2, PRRG4, DKK1, SERPINA3, TNFRSF25, STMN1, FTH1, LGALS4, TFPI, MAPRE1, LMNB1, PRSS8, RUVBL1, ERP29, HP, HMGB1, PTN, BGLAP, A1BG, PRKCI, AMACR, PTX3, FAP, F5, REG4, SERPINA1, LETMD1, LRIG3, YBX1, GOLM1, HABP2, TFF1, LARP1, SLPI, FABP7, AGR2, CHI3L1, LOX, PPBP, CTDSP1, LRRIQ4, CA5B, FLNB, TMPRSS2, RACK1, CD81, WDR1, TK1, GCNT1, HRG, DAPK1, PGR, BMP2, TFDP1, CLEC4D, LRG1, NNMT, TNFRSF11B, GGCT, CD9, ADAMTS20, ORM1, TKTL1, ULBP2, SUV39H1, MUC2, PHB2, CYP27A1, SPON2, PAGE5, HMGA1, LGALS3, RBL1, EFNA1, HNRNPD, SIAH2, NPC2, PON1, AHSG, VNN1, CRISP3, ARG1

Column: mmc4.docx-0-Acronym
Caption: into 13 initial categories (see Supplementary Table 1, Supplementary Table 2, Supplementary Table 3, **Supplementary Table 4**)  Supplementary Table 4Coagulation and angiogenesis molecules
Genes (15): ANXA3, KLK10, KLK6, ANXA2, ACE, KLK4, KNG1, THBS1, ESM1, VEGFA, VWF, SERPINE1, COL18A1, SERPINF1, ANXA4
